Paper: PMC6597541
Gene lists read by software from the paper's tables and supplementary files (Rummagene). Names were converted to human gene symbols, whatever the organism studied; row order is not kept.

Column: 41598_2019_45820_MOESM1_ESM.docx-0-Transcript
Caption: slightly higher motility rates (measured as percentage of scratched area covered by cells after **1**)  Supplementary material
Genes (27): CXCL12, POSTN, MMP9, S1PR1, BMAL1, IGF1R, ADAMTS4, STMN2, TIMP3, MMP2, RUNX2, HGF, TNFSF11, SP7, MMP13, ANKH, TGFB1, IBSP, LEPR, CCN4, GREM1, IGF2, COL1A1, COL1A2, SPARC, TGFBR1, NOTCH1

Column: 41598_2019_45820_MOESM1_ESM.docx-0-Transcript_1
Caption: slightly higher motility rates (measured as percentage of scratched area covered by cells after **1**)  Supplementary material
Genes (18): CCL20, CCL5, NGF, DIO2, MMP1, IGF1, CCL2, PTH1R, IL10, ADAMTS5, NOS2, CCR1, MMP3, COMP, FABP4, IGFBP3, LCN2, CCR7

Column: 41598_2019_45820_MOESM1_ESM.docx-1-Transcript
Caption: slightly higher motility rates (measured as percentage of scratched area covered by cells after **1**)  Supplementary material
Genes (14): DIRAS2, TGFB1, CCR6, CCR1, CCL5, CXCR4, TIMP1, CCR7, CCR5, CCR2, IL1B, CCL20, MMP9, IL10

Column: 41598_2019_45820_MOESM1_ESM.docx-1-Transcript_1
Caption: slightly higher motility rates (measured as percentage of scratched area covered by cells after **1**)  Supplementary material
Genes (52): PTGS2, POSTN, ROR2, IL6, ADAMTS4, TGFBR1, CCN1, NGF, TGFB2, SPP1, CCN2, S1PR1, COL1A1, TNFSF11, SPHK1, VEGFC, TGFB3, SOX9, IGF1R, LEPR, MMP2, HGF, SP7, DIO2, MMP14, IBSP, IGF2, CCN4, DDR2, FABP4, VEGFA, NGFR, MMP3, CCL2, STMN2, IGFBP3, ANKH, TIMP2, MMP1, ADAMTS5, COL1A2, THBS4, SPARC, RUNX2, CXCL12, ASPN, MMP13, PTH1R, TIMP3, PTHLH, ACAN, SFRP4

Column: 41598_2019_45820_MOESM1_ESM.docx-2-Gene_symbol
Caption: slightly higher motility rates (measured as percentage of scratched area covered by cells after **1**)  Supplementary material
Genes (89): CCL2, NOTCH1, HGF, CCL19, TIMP1, IGF1R, IL6, SOX9, ROR2, S1PR1, MMP1, COL2A1, CCR3, PTGS2, SPARC, COL1A1, TGFB2, TNFRSF11B, MMP3, DIRAS2, CCR10, GDF6, CCR7, COL10A1, ANKH, TGFBR1, DDR2, MMP2, MMP13, TGFB3, IGF1, IGFBP3, FABP4, NGF, CCN2, IGF2, PSIP1, BGLAP, VEGFA, HPRT1, TGFBR2, CCL20, CCR2, LEPR, SFRP4, IL1B, DIO2, BMAL1, IBSP, GREM1, TGFB1, POSTN, CCR1, COL1A2, STMN2, CCR5, LCN2, TGFBR3, COMP, SP7, PTHLH, CCN4, MMP9, CCR6, NGFR, BCL2, CCN1, TNFSF11, TIMP3, VEGFC, ACAN, CXCR4, CXCL12, IL10, SPP1, TIMP2, GDF5, MMP14, CCL5, RUNX2, ADAMTS5, PTH1R, THBS4, ASPN, CXCR1, BMPR1B, SPHK1, NOS2, ADAMTS4
